Source: Rummagene, which extracts columns of genes from supplementary tables. Genes are given as human symbols even where the study used another organism, and not in the table's order.

Genes (26): ADSL, ADSS2, CAD, CRLS1, CTPS1, CYP51A1, DHODH, EBP, FDFT1, HMGCR, LSS, MVD, MVK, NSDHL, PGS1, PMVK, PTDSS1, PTPMT1, RPIA, SC5D, SLC2A13, SLC5A3, SLC7A6, SQLE, TM7SF2, UMPS
Column: pone.0286032.s002.xlsx-Different_Weighting_Factors-Weighting_factors_used_in_Eq_7_of_this_study; pone.0286032.s003.xlsx-DMEM_Medium-Unnamed_0; pone.0286032.s003.xlsx-HAM-Chsterol_Medium-Unnamed_0
Caption: different weighting factors to identify a set of single essential genes as shown in **S2 Table**  Cell mortality grades and metabolic deviation grades for essential genes for each CMS, obtained using the DMEM medium and various weighting factors.(XLSX)  Click here for additional data file

Genes (27): ADSL, ADSS2, CAD, COLQ, CRLS1, CTPS1, CYP51A1, DHODH, EBP, FDFT1, HMGCR, LSS, MVD, MVK, NSDHL, PGS1, PMVK, PTDSS1, PTPMT1, RPIA, SC5D, SLC2A13, SLC5A3, SLC7A6, SQLE, TM7SF2, UMPS
Column: pone.0286032.s003.xlsx-DMEM_Medium-CMS1; pone.0286032.s003.xlsx-HAM-Chsterol_Medium-CMS1
Caption: medium were used to identify the essential genes for each CMS. The computational results (**S3 Table**)  Cell mortality grades and metabolic deviation grades of essential genes for each consensus molecular subtype, obtained using various media.(XLSX)  Click here for additional data file

Genes (14): ADSL, ADSS2, CAD, CRLS1, CTPS1, DHODH, PGS1, PTDSS1, PTPMT1, RPIA, SLC2A13, SLC5A3, SLC7A6, UMPS
Column: pone.0286032.s003.xlsx-HAM_Medium-Unnamed_0

Genes (15): ADSL, ADSS2, CAD, COLQ, CRLS1, CTPS1, DHODH, PGS1, PTDSS1, PTPMT1, RPIA, SLC2A13, SLC5A3, SLC7A6, UMPS
Column: pone.0286032.s003.xlsx-HAM_Medium-CMS1

Genes (24): ADSL, ADSS2, ASNS, ATIC, CAD, CRLS1, CTPS1, DHFR, DHODH, GLUL, KDSR, MAT1A, PAICS, PFAS, PGS1, PISD, PPAT, PTDSS1, PTPMT1, RPIA, SLC7A6, SPTLC1, TYMS, UMPS
Column: pone.0286032.s003.xlsx-VMH_Medium-Unnamed_0

Genes (25): ADSL, ADSS2, ASNS, ATIC, CAD, COLQ, CRLS1, CTPS1, DHFR, DHODH, GLUL, KDSR, MAT1A, PAICS, PFAS, PGS1, PISD, PPAT, PTDSS1, PTPMT1, RPIA, SLC7A6, SPTLC1, TYMS, UMPS
Column: pone.0286032.s003.xlsx-VMH_Medium-CMS1

Genes (13): ADSS2, CAD, CRLS1, CTPS1, DHODH, PGS1, PTDSS1, PTPMT1, RPIA, SLC2A13, SLC5A3, SLC7A6, UMPS
Column: pone.0286032.s003.xlsx-DMEM_Chsterol_Medium-Unnamed_0

Genes (16): ADSL, ADSS2, CAD, COLQ, CRLS1, CTPS1, CYP51A1, DHODH, PGS1, PTDSS1, PTPMT1, RPIA, SLC2A13, SLC5A3, SLC7A6, UMPS
Column: pone.0286032.s003.xlsx-DMEM_Chsterol_Medium-CMS1

Genes (35): ADSL, ADSS2, ASNS, ATIC, CAD, CRLS1, CTPS1, CYP51A1, DHFR, DHODH, EBP, FDFT1, HMGCR, KDSR, LSS, MAT1A, MVD, MVK, NSDHL, PAICS, PFAS, PGS1, PISD, PMVK, PPAT, PTDSS1, PTPMT1, RPIA, SC5D, SLC7A6, SPTLC1, SQLE, TM7SF2, TYMS, UMPS
Column: pone.0286032.s003.xlsx-VMH-Chsterol_Medium-Unnamed_0

Genes (36): ADSL, ADSS2, ASNS, ATIC, CAD, COLQ, CRLS1, CTPS1, CYP51A1, DHFR, DHODH, EBP, FDFT1, HMGCR, KDSR, LSS, MAT1A, MVD, MVK, NSDHL, PAICS, PFAS, PGS1, PISD, PMVK, PPAT, PTDSS1, PTPMT1, RPIA, SC5D, SLC7A6, SPTLC1, SQLE, TM7SF2, TYMS, UMPS
Column: pone.0286032.s003.xlsx-VMH-Chsterol_Medium-CMS1

Paper: PMC10198572
